Paper: PMC10899210 (part 8 of 25)
Source: Rummagene, which extracts columns of genes from supplementary tables. Genes are given as human symbols even where the study used another organism, and not in the table's order.

Column: 41537_2024_439_MOESM2_ESM.xlsx-Supplementary_Data_File_S8-Unnamed_347
Genes (29): CARMIL1, CORT, EFHD1, ESRP2, FMNL2, FOXM1, FSD1, GPR26, GRAMD2B, HIF3A, HSPA8, IL17D, INA, KCNJ11, KLF12, KRTAP10-7, LAMC1, LNP1, METTL26, MTARC2, NEXMIF, NPTXR, PCDHB15, PRODH, RGS5, SHFL, TFPT, TOMM70, ZNF23

Column: 41537_2024_439_MOESM2_ESM.xlsx-Supplementary_Data_File_S8-Unnamed_348
Genes (29): AS3MT, BOC, BRSK1, CNDP1, GATAD1, GRIA2, GSTT1, IDH3G, MYOD1, NAA38, NAP1L5, NCAM1, NSG1, NTSR2, PDE9A, PDZD4, PHF1, PLK1, PLPP3, PTGER3, RTKN, SEC31B, SELENOH, SEMA3B, SPARCL1, TOR3A, VSIR, VSTM2L, WASF1

Column: 41537_2024_439_MOESM2_ESM.xlsx-Supplementary_Data_File_S8-Unnamed_349
Genes (33): ABHD8, ACACA, ARHGEF26, ARHGEF4, ASGR1, BEND5, BHLHE41, CHAC1, CHURC1, DCPH1, DTNA, ENKD1, GTF2B, HACD3, HEG1, HMMR, IDI1, KCNH3, KIF23, KLHDC9, LRRC75B, MAMDC4, MAST1, MFSD2A, PACSIN1, PRKAR1B, RTKN, SH3RF1, STK25, STX1B, TIMP3, TRIM3, UGDH

Column: 41537_2024_439_MOESM2_ESM.xlsx-Supplementary_Data_File_S8-Unnamed_350
Genes (29): ADCY6, ARF1, ARHGEF1, CELF3, CPQ, DDAH1, EMC10, F12, FKBP9, HMMR, IL17RB, JAKMIP1, LYPD5, NCAM1, NPTX1, NPTXR, OMG, PCNX1, PTK7, PTPA, RNF144A, RSRP1, ST6GALNAC5, STXBP6, SYNPO, TESPA1, TMEM248, ZNF239, ZNF747

Column: 41537_2024_439_MOESM2_ESM.xlsx-Supplementary_Data_File_S8-Unnamed_351
Genes (28): AFAP1L2, AKR1B1, ATOSA, CACNG4, CALM1, CDK5R1, EFNA5, EIPR1, FIRRM, GPC1, HBA2, JPH1, MAOB, NCAM1, NPY1R, PHACTR3, PPP1R1B, PRKACB, PROK1, SERPINB5, SH3BGR, SLC25A4, SUSD6, TM2D3, TRAF4, TTC9B, ZCCHC12, ZNF117

Column: 41537_2024_439_MOESM2_ESM.xlsx-Supplementary_Data_File_S8-Unnamed_352
Genes (33): ATP1B3, BORA, CABYR, DUSP2, ELN, FARSA, GK, GPR162, H2AC7, ID2, KIT, LRP3, MAGEH1, MAOA, MAP2K6, MED25, MSANTD2, NAA38, NEFL, PCDHB14, PNPLA2, PNPO, PRODH, PTK7, RAI14, SCARA3, SFRP2, SKA1, SLC12A5, SLC25A4, SYF2, ZNF239, ZNF704

Column: 41537_2024_439_MOESM2_ESM.xlsx-Supplementary_Data_File_S8-Unnamed_353
Genes (29): AKR1B1, ARHGEF10L, ARHGEF4, BTD, BYSL, CAPN5, CPNE7, DNAJC13, EPS8, ERBB3, FGF2, FGFR3, INPP5J, LIPE, LYN, MDH2, MT1M, NAXE, NCAN, NRSN2, PCNX3, PCNX4, PDE9A, PTPRZ1, RING1, SKP2, SOX2, SOX5, TMEM268

Column: 41537_2024_439_MOESM2_ESM.xlsx-Supplementary_Data_File_S8-Unnamed_354
Genes (24): ASPNAT, ATP5F1A, CDK3, CLIP2, FAM171A1, GPC1, H2BC14, KCNJ9, KLHL2, MAPT, MDFI, MED20, MPDZ, ODR4, PHF1, PIK3R1, PNMA2, PPP5C, PRKACB, PRKN, SOX10, SRCIN1, TCEAL7, ZXDB

Column: 41537_2024_439_MOESM2_ESM.xlsx-Supplementary_Data_File_S8-Unnamed_355
Genes (32): ARC, ARHGEF25, CELF3, CORO2B, HCRT, HNRNPA1L2, KANK1, KDM7A, MED14, MFAP4, MYL4, NAPB, NDC1, NELFA, PARVA, PCNA, PHF1, PLD1, PPP2R1A, PTPN11, RAB6B, RHBDL1, RNF5, ROM1, SEMA6B, SH2B2, STAC2, TANGO6, TLCD1, UQCRC2, VSIR, ZC3HAV1

Column: 41537_2024_439_MOESM2_ESM.xlsx-Supplementary_Data_File_S8-Unnamed_356
Genes (30): CA4, CENPE, CLDN11, DNAJC6, FBXO32, FBXO41, FH, ID4, KLHDC9, LPCAT1, MACROH2A1, MED29, MINDY2, NT5C3A, NUP58, PLXNB3, PODXL2, PTPN21, PTPN6, RMDN3, S100A16, SAYSD1, SH3BGR, SLC5A3, SOX8, TCEAL6, TMEM160, TRAP1, UNC5A, YAP1

Column: 41537_2024_439_MOESM2_ESM.xlsx-Supplementary_Data_File_S8-Unnamed_357
Genes (33): ACTR10, AMACR, APOBEC3D, BIRC5, CABYR, CACNA2D1, CDH5, CNOT11, CORO6, HDGFL3, IGIP, IL17D, KCNAB2, LMX1B, MAPK4, MED12, MINDY2, MLLT1, MVP, MYEF2, NPY, NUPR1, PPP4R3A, RGS11, SCG2, SLC25A3, SLF1, SPTBN2, SRC, TNC, UBC, USP39, ZSWIM5

Column: 41537_2024_439_MOESM2_ESM.xlsx-Supplementary_Data_File_S8-Unnamed_358
Genes (28): AIFM3, APOLD1, ARHGEF4, ASPM, C2orf72, ECSIT, FANCD2, GABRD, GPM6B, GUCA1A, KCNIP2, KLF12, LDHA, MAGEH1, MATK, MED26, NPNT, PAMR1, PIP5K1B, PLPP3, PSRC1, SLC25A18, SNAI2, TCAF1, TFEB, TMEFF1, TRAM1L1, TYRO3

Column: 41537_2024_439_MOESM2_ESM.xlsx-Supplementary_Data_File_S8-Unnamed_359
Genes (26): ACP1, ADRA2A, BEND5, CEBPA, CNTFR, CSTB, CTPS1, DNALI1, FGB, FZD2, GET3, GPRASP1, HSD17B1, ITPKA, LDOC1, MRPL48, MT1M, OMG, OR8U1, OSBP2, PCP4, PLXNB3, PTPA, SLC2A1, SPC24, STAT1

Column: 41537_2024_439_MOESM2_ESM.xlsx-Supplementary_Data_File_S8-Unnamed_360
Genes (28): ABCC8, ADCYAP1R1, CBS, CDCA7, CLDN5, CUL7, DNER, ELAVL3, FCGR3A, IL33R, KCNIP2, KCNK2, KIAA1217, MID1, MRPL49, MYG1, NAA38, NAPRT, NSF, PRPS1, SMAP2, SNCAIP, SPTBN2, TDRP, TRADD, TSPAN6, UBE2C, ZNF385A

Column: 41537_2024_439_MOESM2_ESM.xlsx-Supplementary_Data_File_S8-Unnamed_361
Genes (31): ADGRL1, AHSP, AQP1, ASPNAT, BABAM1, CD38, DISP3, DTNA, EHMT2, FAM131B, GAMT, GAS7, KLHDC9, LIPE, LRPPRC, LY6G5B, MAPK11, MCUR1, METTL26, MEX3B, MSL3, PPP1R16B, PSMB2, RAB40B, RRM2, SPART, STON1-GTF2A1L, TAFA5, TEN1, TNNT1, TPPP3

Column: 41537_2024_439_MOESM2_ESM.xlsx-Supplementary_Data_File_S8-Unnamed_362
Genes (28): ARHGDIG, CALR3, CAMK2D, CBFA2T3, CDC7, CDRT4, CRKL, EMSY, FAM229B, FIBP, GABRA1, H3-3B, H3C1, HDAC11, HSPB2, LYNX1, NICOL1, NR2F2, NTN1, PABPC3, PDZRN3, PVALEF, RAB40B, SCN1B, SULT4A1, TAFA5, TFPT, THNSL1

Column: 41537_2024_439_MOESM2_ESM.xlsx-Supplementary_Data_File_S8-Unnamed_363
Genes (25): AREL1, CA2, CCK, CHD5, CHST1, COG6, CTPS1, DOK1, FGF17, FKBP1B, GCNT2, NAXE, NEFM, PALM2AKAP2, PDIA2, PLA2G5, PSD2, PSMD8, SHISA2, SLC4A3, SLF2, SPIDR, SUPT5H, TECR, TTPA

Column: 41537_2024_439_MOESM2_ESM.xlsx-Supplementary_Data_File_S8-Unnamed_364
Genes (31): ABR, AIF1L, B4GALNT4, BAIAP3, BBOF1, CAP2, CDK9, CLEC14A, CRYM, DDX50, DHRS11, DTNB, DUSP26, EDIL3, FAM91A1, GRAP2, JAG2, KCNC1, KHDC4, LDB2, NECAP1, NEU4, NTN4, POU5F1, PSMG3, RITA1, RNF5, SEMA3B, TPGS2, WASHC3, ZC3H8

Column: 41537_2024_439_MOESM2_ESM.xlsx-Supplementary_Data_File_S8-Unnamed_365
Genes (31): ALDH1B1, APMAP, CDK5, CMTM6, CORO2B, CSTB, DESI2, DUSP26, EDNRB, EMD, FAM131C, JADE3, KCNIP2, LINGO1, MB, MT1G, NDC80, OGFOD3, OSGIN1, PABIR1, PRRC2A, SELENOK, SH2B3, SLC44A5, SULT1C4, SYT1, TLCD5, UQCC3, VASH2, ZNF521, ZSWIM9

Column: 41537_2024_439_MOESM2_ESM.xlsx-Supplementary_Data_File_S8-Unnamed_366
Genes (29): BOD1L1, CAMK2N2, CCNB1, CCNQ, CDR2L, FAM241B, FGF23, FNDC4, GABRA1, GINS4, HSP90AA1, KIF3C, L1CAM, LCK, LZTS3, MAOA, MAOB, MIER2, PLPP5, PRRC2A, RAB11FIP4, SDK1, SOX10, SOX15, SRGAP2C, TCEAL7, TRPM2, WDR45, ZFP28

Column: 41537_2024_439_MOESM2_ESM.xlsx-Supplementary_Data_File_S8-Unnamed_367
Genes (33): AADAT, ADCYAP1R1, ADGRA2, BCAT1, CDCA5, CFAP126, CLDN5, DPEP1, DPYSL5, FGR, GPR42, GPSM1, HKDC1, HSPA1B, HSPH1, HTRA1, MAOB, MTLN, NUDT12, PHEX, PMP2, RNF5, SH3BGR, SLF2, SPINT2, TGFB2, TMEM130, TNP1, TUBB3, UBL4A, UQCC3, WWC1, ZNF667

Column: 41537_2024_439_MOESM2_ESM.xlsx-Supplementary_Data_File_S8-Unnamed_368
Genes (31): ABCA2, ADAP1, ADCY6, ALDH3B1, AMACR, ANLN, AP1G2, AP5S1, AUNIP, BEND5, BLID, C14orf132, CARS1, COL9A1, GATM, GJD2, GRAPL, GSTT1, KCNC1, KITLG, MAD2L1, MAOB, NTRK2, NUFIP1, PBX2, PCDHB2, PNMA3, PTK2, SCO2, SF3B6, WIF1

Column: 41537_2024_439_MOESM2_ESM.xlsx-Supplementary_Data_File_S8-Unnamed_369
Genes (32): AGPAT1, BCAS4, CACTIN, CBFA2T3, CCR3, CPE, CPNE6, DLG3, EEIG1, FXR2, GPC1, GPR37L1, LMO3, MLF1, MYL6B, NEXMIF, NPIPA1, NPNT, NRXN3, PLPP5, POC1A, PPP1R9B, PRRC2A, PTPN21, RIMS4, SERPINE2, SOX18, STIMATE, TMEM151A, TNFAIP2, TSPOAP1, TWF2

Column: 41537_2024_439_MOESM2_ESM.xlsx-Supplementary_Data_File_S8-Unnamed_370
Genes (27): CKMT2, CMC4, CPNE6, FCGR2C, GLS2, HLA-DRA, HSP90AB1, INSYN1, LMTK1, MAGEH1, MEIS3, NOTCH4, NT5E, PBK, PCNX1, PPT2, PRKACB, PTTG1, RPS4Y1, SH3BGR, SLC25A18, SLC27A5, SLC39A3, SLC45A3, SORBS2, TMEM204, ZBED8

Column: 41537_2024_439_MOESM2_ESM.xlsx-Supplementary_Data_File_S8-Unnamed_371
Genes (27): AGK, AKR1B1, APEH, BMERB1, CASQ1, DIRAS1, FAM216A, HDGFL3, HR, HUNK, INSYN1, KPNA2, LARP6, MAML1, MYO1B, NAP1L2, PCDHGC3, PHF20L1, RCAN2, SASH1, SEMA6B, SERPINA12, SFRP1, SHANK3, SLC1A2, SPOCK3, UBE2D3

Column: 41537_2024_439_MOESM2_ESM.xlsx-Supplementary_Data_File_S8-Unnamed_372
Genes (31): ADAMTS4, ATG16L1, C16orf89, CAPN5, CELF3, CTPS1, FBXW7, GSS, GSTCD, HLA-DMA, LRRC10B, NAPRT, NLGN2, NUPR1, PAQR8, PDIA2, PPIA, RELN, RNF5, RSPH14, SEMA5A, SLC38A3, SNCA, SNU13, TLR4, TMA16, TRMT9B, VIRMA, ZBTB14, ZMAT3, ZWINT

Column: 41537_2024_439_MOESM2_ESM.xlsx-Supplementary_Data_File_S8-Unnamed_373
Genes (32): ADA2, ADRB1, CABYR, CAND2, CAPZB, CASKIN1, CEMP1, COL6A1, CYB5R1, DDX24, EVI2A, FKBP10, GLCCI1, HCN2, HSPA1B, INS, KCTD17, KIF9, MTUS1, N4BP3, NEFL, NEK2, NRXN2, PARD6A, PEG10, PHYHIPL, PPM1J, SPATC1L, TAF2, VAT1L, ZBTB35, ZDHHC11B

Column: 41537_2024_439_MOESM2_ESM.xlsx-Supplementary_Data_File_S8-Unnamed_374
Genes (28): ADAP1, ASS1, CACHD1, CAND2, CHRNE, EFEMP1, FAM171A1, FLOT2, GALNT15, H2AZ2, HDAC11, HEPACAM, INKA2, KCNJ11, MCAM, NCAN, NOTCH1, NTRK2, PPME1, PTPA, RAB9B, RCAN2, SACK1D, TMCC2, TPM2, TSPAN11, WASF3, ZMIZ1

Column: 41537_2024_439_MOESM2_ESM.xlsx-Supplementary_Data_File_S8-Unnamed_375
Genes (30): ADGRB1, AP3B2, APBA2, BABAM2, BGN, CCDC152, CMC4, DLL1, DTNA, FABP3, GINS4, HEG1, IGFBP6, IGLL5, KRTAP6-3, LAMB1, LSM14A, NAP1L5, NOG, NTRK2, PNMA2, PRELID3A, RBP1, SCN2B, SEMA3D, SEMA5A, SH3BGR, SLCO1A2, TUBA1B, USP11

Column: 41537_2024_439_MOESM2_ESM.xlsx-Supplementary_Data_File_S8-Unnamed_376
Genes (27): ABHD8, ACTN2, ADCY6, ANKRD13B, CARNMT1, CARNS1, DNASE1L1, DPYSL5, GTF3C3, INTS5, JAKMIP1, MAP6D1, MT1F, MT1G, PLCXD2, PPP2R5D, RING1, S100A4, SERPINA6, SGCB, SLC16A9, SLCO2B1, SP5, SPAG5, SPRY4, STAG3, TUBB4B

Column: 41537_2024_439_MOESM2_ESM.xlsx-Supplementary_Data_File_S8-Unnamed_377
Genes (25): ADGRB2, APBA2, ARPIN, CAPNS1, CDKN2D, DDR1, DTNA, DYNC1H1, EFNB3, ENO3, FBXO41, FZD1, HSPA8, INTS12, KANSL3, PRKCG, SDCBP2, SEMA3A, SH3RF3, STIMATE, STMN4, STUM, TFDP2, TGM2, TUBG1

Column: 41537_2024_439_MOESM2_ESM.xlsx-Supplementary_Data_File_S8-Unnamed_378
Genes (28): CCDC88B, CDKL2, ENTREP3, FAM171B, FKBP1B, FSD1, KCNN1, KRT27, MAPK3, MPST, MT1M, NAA38, NICOL1, OGDHL, OPTN, PLPP5, PPP1R3C, RARRES2, RIDA, RMDN3, RSPH14, SELENOT, SEMA3F, SEMA6D, SNCA, TNS2, TONSL, WASF3

Column: 41537_2024_439_MOESM2_ESM.xlsx-Supplementary_Data_File_S8-Unnamed_379
Genes (29): AKR1B1, ASNS, BMAL1, CACNA1H, CAND2, CYP4X1, DDAH1, DOCK6, FLT1, GNAS, GPATCH11, IGSF21, LAMC3, MAGEH1, MCF2L, MPI, PPT2, PSD2, SAYSD1, SEMA3F, SLC44A5, SUPT20H, TMEM151A, TMEM160, TMEM94, TNS2, VARS2, WASF3, WDR62

Column: 41537_2024_439_MOESM2_ESM.xlsx-Supplementary_Data_File_S8-Unnamed_380
Genes (33): AKR1B1, AMIGO3, ARHGAP29, C1orf56, CA4, CFAP126, COPS9, DEPTOR, DHRS3, DUSP26, EPS8, ESX1, FAM149A, GLIPR2, HNF1A, HSD11B1L, IGIP, KCNJ4, LUZP1, MAP1B, MAP2, MCRIP1, NUPR1, PARD6A, PHLDA1, PRB1, PTGIS, RAD51, RASAL1, RWDD2A, SERPINF1, SHC1, SIRT3

Column: 41537_2024_439_MOESM2_ESM.xlsx-Supplementary_Data_File_S8-Unnamed_381
Genes (27): AK5, APOD, CACNG7, CNRIP1, COPS9, CYP46A1, ERO1A, FKBP9, FNDC4, GALNT15, GPR37L1, HDGFL3, KCNH2, LRPAP1, MELK, MLLT11, MTERF2, MTUS1, NRXN2, PEX12, RNF41, SDCBP2, SPC24, SPI1, TFPT, WASF3, ZNF746

Column: 41537_2024_439_MOESM2_ESM.xlsx-Supplementary_Data_File_S8-Unnamed_382
Genes (24): ACO2, ADORA2A, ADTRP, AGPAT1, AKR1B1, BCAS1, CCDC177, CMC4, CNBP, CNTN1, DDAH1, FLI1, GPRC5B, HDAC11, HSD11B1L, MAP1B, NECTIN3, PEX13, RING1, SLF2, TMCC2, TOR1A, ZC3HAV1L, ZSWIM9

Column: 41537_2024_439_MOESM2_ESM.xlsx-Supplementary_Data_File_S8-Unnamed_383
Genes (32): CD9, CFAP58, CMC4, CPTP, CRYM, EEF1AKMT2, FA2H, FAM131B, HACD3, HBA2, HID1, ITGB3BP, KCNH3, KCTD17, KLHDC9, NRCAM, NSF, PALM2AKAP2, PEX14, PIP5K1B, POLR3H, POMK, PRRT1, RABIF, RAP1GAP2, RHBDL1, SETSIP, SLC24A5, TANGO2, TOM1L1, UNC5B, YJEFN3

Column: 41537_2024_439_MOESM2_ESM.xlsx-Supplementary_Data_File_S8-Unnamed_384
Genes (32): ARHGEF4, CD2, CDK14, CLNS1A, CMTM8, DUSP2, GLDC, KERA, L1CAM, LSR, MED29, MMD, MTERF4, MYH11, NGEF, NSF, PAIP2B, PEX3, PHGDH, PLPP1, PSD2, SEZ6, SIPA1L2, SLC25A27, SLC9B2, SLTM, SORCS1, SOX9, SUSD6, SYT13, THSD1, VPS50

Column: 41537_2024_439_MOESM2_ESM.xlsx-Supplementary_Data_File_S8-Unnamed_385
Genes (28): ADARB1, AKR1B10, ARHGAP4, AUNIP, BBS4, CCND3, DIRAS1, DZIP1, EMX2, GABRG2, GJB1, GK, GPR27, HAT1, INSIG2, KCTD17, KLHL2, LIFR, MAP2, PPP1R14A, PRKCB, PRKCD, RAMP3, RAP1GAP, RSPH9, SPOCK1, SRGN, STAG3

Column: 41537_2024_439_MOESM2_ESM.xlsx-Supplementary_Data_File_S8-Unnamed_386
Genes (31): AIF1, ALDH4A1, ANGPTL2, AP2M1, AP5S1, APOC1, ATP8A1, CASP3, CHST1, CORT, CPLANE2, DGKD, DUSP26, EFNA4, ERLIN2, ERO1A, ESS2, FABP7, GPR153, HBP1, ID2, LAMC1, LAMP5, MRNIP, MTCL1, NAA38, NAPEPLD, NRBF2, TEF, TMEM205, TRAPPC13

Column: 41537_2024_439_MOESM2_ESM.xlsx-Supplementary_Data_File_S8-Unnamed_387
Genes (31): AIFM3, AKAP6, C10orf53, CDKN2D, COL4A6, CPNE6, CRYGD, CYP27A1, DEFB1, DGKD, FAM222A, ID2, IQCK, JAG2, NTSR2, PAICS, PCDH18, PECR, PIK3CG, PLAC9, PLPP5, PNMA3, RHOBTB2, SLC2A1, SNCA, SPSB4, SQSTM1, SRD5A3, SYT4, WASHC4, WDR86

Column: 41537_2024_439_MOESM2_ESM.xlsx-Supplementary_Data_File_S8-Unnamed_388
Genes (27): ADAM11, APBA2, ARHGAP36, CAPN3, CELF3, CELF4, CHST1, DCTN6, DZIP3, EFCAB14, ESS2, FSCN3, GNG12, GYS2, KCNK2, LIFR, MAPK3, NT5C3A, PEG10, PEX7, PNRC1, RASL12, SEMA3F, SIMC1, TMOD2, WASF3, WBP2

Column: 41537_2024_439_MOESM2_ESM.xlsx-Supplementary_Data_File_S8-Unnamed_389
Genes (30): ABAT, ACTBL2, ADPRM, ARHGDIG, AUNIP, BAIAP3, CEP120, CEP170B, ECPAS, GRAMD2B, HACD3, INS-IGF2, KHDRBS1, MOBP, MRNIP, MTERF4, MYO5B, PEX5, PHLDA3, POTEF, PPT2, PRKCZ, RGMA, RIN1, S1PR5, SCN3B, SERP2, SFR1, SHANK1, SMARCD3

Column: 41537_2024_439_MOESM2_ESM.xlsx-Supplementary_Data_File_S8-Unnamed_390
Genes (28): ABCA2, APOBEC3C, BCAT1, CALR3, CASC3, CDH6, CSTB, CTSD, EPHA2, FNDC4, FZD2, GALNT11, LARP6, MFSD12, NAP1L3, NCR1, NDUFS7, NSF, NUDT15, PDE2A, PIP5K1A, PTBP3, SOX18, TANGO6, THAP10, TMEM132A, TUBGCP5, ZNF667

Column: 41537_2024_439_MOESM2_ESM.xlsx-Supplementary_Data_File_S8-Unnamed_391
Genes (28): ADCY6, ALOX15B, BCAR1, BRD7, CASQ1, CENPK, CMTM5, COPS9, E2F7, EIF4E3, FAM171B, GJB6, GNAO1, ID3, L1CAM, MESD, NPY, OSBP2, PRKCG, PSAT1, PSME3, RAB36, RCAN2, RGS11, SLC6A8, SOX15, TOM1, ZDHHC11B

Column: 41537_2024_439_MOESM2_ESM.xlsx-Supplementary_Data_File_S8-Unnamed_392
Genes (32): ABHD17A, ACP2, B3GAT1, BAG4, CACTIN, CALN1, CAMK1G, CCM2L, CD72, CDK5R2, CNTN1, COL2A1, CYBC1, ENPP7, FABP6, GRIA2, GRM3, KIF26A, KLHL29, MTUS1, NUCB1, OSBPL9, PHF1, PLXNB1, PPP2R1A, PXDN, SYNGR3, TAC1, TMC6, TNS2, UNC119, VAV3

Column: 41537_2024_439_MOESM2_ESM.xlsx-Supplementary_Data_File_S8-Unnamed_393
Genes (33): BEX5, BOK, BRCA1, CDPF1, CHRNE, ELP1, ERLIN1, ERO1A, FAM149A, GLCCI1, KIAA0513, KRTAP12-3, LDOC1, MTARC2, NAP1L5, NCKAP1, NID2, OMG, PALM, PAQR3, PDE9A, RAB11FIP4, SERINC4, SERP2, SHANK3, SIAE, SPIDR, SYNM, TENM4, TMEM151B, TRAT1, WASF3, ZDHHC24

Column: 41537_2024_439_MOESM2_ESM.xlsx-Supplementary_Data_File_S8-Unnamed_394
Genes (29): AXIN2, BAMBI, BOK, CDK6, CRLF1, E2F7, KCNN1, KCTD17, KLKB1, LMO3, MRPL27, MSANTD3-TMEFF1, NEK4, PIP5K1B, PRKCG, PXDN, PXYLP1, RAB11FIP2, RGS11, S100A16, SKAP1, SNCG, SNPH, SPATA9, TMOD2, TRANK1, UBE2E3, XXYLT1, YJEFN3

Column: 41537_2024_439_MOESM2_ESM.xlsx-Supplementary_Data_File_S8-Unnamed_395
Genes (31): ABRAXAS2, ACTR2, AFAP1L2, ASPSCR1, BAMBI, C17orf100, CCDC177, CFAP126, CPS1, CSTB, DNAJC15, EDIL3, ELAVL1, EPB41L1, FN3K, HROB, KCNH3, KIF3C, KLHL14, NCR3, NEFH, OMG, PACSIN3, PCNX4, RAP1GAP, RDX, RNF157, S100A16, SFRP2, SMOX, TPM2

Column: 41537_2024_439_MOESM2_ESM.xlsx-Supplementary_Data_File_S8-Unnamed_396
Genes (33): AVL9, C1QTNF3, CAMKV, CHRM3, CHRNA5, CRAMP1, CRMP1, EIF2S3B, ELOA2, FNDC4, GAB2, GJC1, GON7, HIKESHI, MID1, MT1G, MTUS1, NPC2, NT5DC1, NTRK2, OCIAD1, OMG, OPA1, PRIMA1, PUDP, RFX2, SCRT1, SEMA3G, SLC12A5, SYT7, TRIM59, VXN, WASF1

Column: 41537_2024_439_MOESM2_ESM.xlsx-Supplementary_Data_File_S8-Unnamed_397
Genes (30): ANK2, AP1G2, AS3MT, B4GALNT4, CACNB2, CAVIN2, CDK18, CHCHD6, CNTN1, COL9A2, CSPG5, DPYSL3, E2F7, ERICH3, FABP3, FANCD2, GATM, GPC1, GRB2, HDAC11, HMMR, KCTD14, MTAP, PCDHB14, PDZD4, PRPF4, SYTL1, USP14, VSIR, ZNF385A

Column: 41537_2024_439_MOESM2_ESM.xlsx-Supplementary_Data_File_S8-Unnamed_398
Genes (26): ACTR10, ARFIP1, ARHGDIG, AS3MT, CAV1, CLASP2, COL9A3, CORO6, DESI2, FOXO4, ID4, LZTS3, MTERF3, NBN, NEDD9, NRSN1, PLXNB1, RCAN2, RPS4Y1, SIRT4, SLC7A5, SYT4, TAX1BP1, TMEM160, VPS50, ZNF333

Column: 41537_2024_439_MOESM2_ESM.xlsx-Supplementary_Data_File_S8-Unnamed_399
Genes (27): ABHD8, AKAP11, ATOSB, CDC73, CHD1, CXCL14, DOHH, DOK3, ELAVL3, FAM171B, GLT1D1, HEPACAM, IGIP, KIF1C, LEMD1, LMO3, LY6H, MAL2, MCAM, MGAT5B, MLXIPL, NAA50, NOA1, SPART, SULT4A1, TDRD3, USB1

Column: 41537_2024_439_MOESM2_ESM.xlsx-Supplementary_Data_File_S8-Unnamed_400
Genes (31): ANK2, BGN, C1orf56, CCDC92, CPNE7, CXCL14, GATM, GDPD5, HACD3, HEY2, HIPK2, JUN, KCNIP2, LIFR, LNPK, LRP3, MCUB, MOB1A, PIK3CB, PLEKHH1, PPT2, PSME4, RBM27, RIMS1, RING1, SNCA, STAG3, STIMATE, STX1A, TEX22, TREM2

Column: 41537_2024_439_MOESM2_ESM.xlsx-Supplementary_Data_File_S8-Unnamed_401
Genes (27): ACTR10, DUSP26, ERICH3, GALNT17, KIF3C, KLHDC9, KLHL14, LARP6, LMTK1, NCR3LG1, NLRP1, OTUD7B, POT1, POU1F1, PRKAR1A, RB1, RC3H1, RGS9, SELENOK, SELENOT, SLC39A14, SOD3, SRD5A1, TEPSIN, TSPAN6, VARS2, VCPKMT

Column: 41537_2024_439_MOESM2_ESM.xlsx-Supplementary_Data_File_S8-Unnamed_402
Genes (27): BOD1L1, C14orf132, CLSPN, CYP4X1, DDAH1, DRD2, EHD3, EPB41L2, FAM9B, FREM2, FRS2, GJC1, INSYN1, KCNAB2, KCNF1, LCN6, LRRC75A, MAF, NAPRT, NMRK1, NRGN, NUDT1, PTPRJ, PTPRN, RXRB, SERINC1, TINF2

Column: 41537_2024_439_MOESM2_ESM.xlsx-Supplementary_Data_File_S8-Unnamed_403
Genes (34): ADGRF5, AGPAT1, APOD, ARNT2, ATP5F1C, BCR, C17orf100, CCNA1, CPNE7, EEF1AKMT1, ELAVL3, FAM171B, GAD1, GATM, GRIK2, GRSF1, HSPA2, LMAN1, LRRC75B, LTBR, NEURL1, NT5E, P4HA1, PAQR3, PCDHGC3, PRODH, PTBP3, RB1, REPS2, SAYSD1, SERPINI1, SYNPO, TLCD5, TRIM42

Column: 41537_2024_439_MOESM2_ESM.xlsx-Supplementary_Data_File_S8-Unnamed_404
Genes (29): ARL14EP, CD5, CHN2, CNDP1, COBL, CPLANE2, EHMT2, FOXO3, HNF4A, IFIT2, IHO1, INS-IGF2, KCNJ10, LAMA5, LCA5, NINL, NWD2, OMG, PITPNB, RAMP3, RHOBTB2, RHOV, RING1, RIPOR2, SCARA3, TIGAR, TRMT1L, TSKU, VXN

Column: 41537_2024_439_MOESM2_ESM.xlsx-Supplementary_Data_File_S8-Unnamed_405
Genes (24): AIMP1, CAMK2B, FNDC4, GATM, GPRASP1, HCFC1, HSPA1A, IL17D, IQCE, KLK6, MAP1B, MAPT, NCAM1, NDUFS7, NOS3, PRRG1, RANBP9, RERGL, SLC12A2, SOX9, SQOR, TM4SF1, TNFSF12, WWC1

Column: 41537_2024_439_MOESM2_ESM.xlsx-Supplementary_Data_File_S8-Unnamed_406
Genes (32): AR, ARAP2, BEND5, BMERB1, C17orf100, CADPS, CLDN11, CRAMP1, ESR1, FABP6, FAM91A1, GOLGA7B, GPX1, H2AC25, HACD3, ITPKA, LIPE, MAG, MAOB, PCDH7, PRODH, PRRT1, PTPRN2, RGS5, SEZ6, SH3PXD2B, SKA3, SNX6, TGFB2, TPM3, VAMP1, ZFP28

Column: 41537_2024_439_MOESM2_ESM.xlsx-Supplementary_Data_File_S8-Unnamed_407
Genes (32): ADGRF5, AMIGO3, AMN, ATP5MK, BUD23, CASQ1, CREBBP, DNALI1, FAM131C, FAM171A1, FBXO32, GPC1, GPRASP2, HSD17B6, KCNT1, KITLG, KLHDC9, MAGEH1, MIS12, NAPRT, NCAN, NECAB1, NLRP1, NUDT1, PABIR1, PLPP5, RTP5, SLC9A6, SNCG, SYN1, TMEM54, UBE2H

Column: 41537_2024_439_MOESM2_ESM.xlsx-Supplementary_Data_File_S8-Unnamed_408
Genes (31): ACTL6B, CACNG7, CAV1, CDIP1, CDK5R1, CFAP97, CLTC, DBNDD1, DXO, ECEL1, GAD1, H1-10, JAG2, KLHL29, KRT40, MBP, MCM3, MRE11, NAPEPLD, NEURL1, NOC3L, PDE9A, PDZRN3, RAP1GAP2, RING1, RMDN1, RUNX2, SLC38A3, TCF19, TPPP3, WDR81

Column: 41537_2024_439_MOESM2_ESM.xlsx-Supplementary_Data_File_S8-Unnamed_409
Genes (25): AP1G2, APOC2, BORA, BTRC, CACHD1, CHD5, CNTN1, CPNE6, ESCO2, FABP6, FMNL2, HNRNPD, KCTD2, KLHDC8A, KRTAP10-9, NDUFAF5, NRIP3, PLP1, PNMA2, PSD3, RPS23, SORBS2, SPG21, STAT4, USP2

Column: 41537_2024_439_MOESM2_ESM.xlsx-Supplementary_Data_File_S8-Unnamed_410
Genes (31): ADAP1, CAND2, CERS1, CES4A, CPQ, DESI1, EEIG1, EFEMP1, FAXDC2, FBXO32, FNDC4, H4C9, HLA-DRB5, INSYN1, KCNJ9, KLC3, KRTAP10-3, LDB3, LEF1, LHX2, MAST1, PAFAH1B1, PARD3B, POC5, RASAL1, RIT2, SMAD4, SPTSSB, STX1B, THSD1, ZSWIM5

Column: 41537_2024_439_MOESM2_ESM.xlsx-Supplementary_Data_File_S8-Unnamed_411
Genes (31): ADORA2B, AIFM3, AMIGO3, BMPR1A, C16orf89, CAND2, CBFB, CYP4X1, DNAJC12, DNM1L, ETNK2, FDX2, GLDN, HDAC11, HSPA1A, INKA2, KRTAP10-5, MTOR, NDUFS7, NRXN2, PIN1, POF1B, PRKACB, PRKCB, PRODH, SDE2, SEC31B, SPIDR, TAFA5, TF, TNNT1

Column: 41537_2024_439_MOESM2_ESM.xlsx-Supplementary_Data_File_S8-Unnamed_412
Genes (30): ANXA8, ATOSA, C14orf132, CLDND1, CMC4, CPNE3, ELAVL3, FMNL2, GGT5, GLS2, GPR37L1, HOXB5, KCNF1, KLF12, LYNX1, MARF1, MICU3, MOXD1, NR1D1, PALM2AKAP2, SATB1, SFXN5, SMAD2, SNX22, SPP1, SRPK2, STIL, SYN2, SYNGR3, UQCC2

Column: 41537_2024_439_MOESM2_ESM.xlsx-Supplementary_Data_File_S8-Unnamed_413
Genes (32): BOC, CAMK2N2, CDH11, CGB5, COL26A1, CPOX, CYB5B, DNMT3B, FBXL2, FNDC5, GNA13, IL17D, KMT5A, NECAP1, NRXN2, NSMF, P2RX5, PADI2, PAQR8, PNMA5, PRSS54, PTPA, RAB6B, RAI2, RSPH14, SLC29A2, SLC32A1, TDG, TMEM125, TNFSF12, YWHAG, ZNF385A

Column: 41537_2024_439_MOESM2_ESM.xlsx-Supplementary_Data_File_S8-Unnamed_414
Genes (30): AADAT, B4GALNT1, C17orf100, COCH, EHD2, EHMT2, ERMP1, ERO1A, FOSL2, GRK2, HIC1, KIF3A, KLHL2, KRTAP10-1, MAPT, MCL1, MCRIP1, MMD, MRPL58, NTRK2, PCNX3, PDK4, PKD1, PLPP5, RGS5, SLC7A5, SLURP1, SMARCD3, SPATC1L, TBC1D9

Column: 41537_2024_439_MOESM2_ESM.xlsx-Supplementary_Data_File_S8-Unnamed_415
Genes (27): ACTL6A, CCNF, CHCHD1, CPNE7, GPRASP1, HAPLN2, INSYN1, KDM1A, LAMB1, LAMP2, MAP6D1, MSANTD3, MYO5A, NLGN2, NTM, PCP4, PDE2A, PHACTR3, PHGDH, SASH1, SLC13A5, SOD3, TBC1D12, TLCD5, TMEM94, VDR, ZNF572

Column: 41537_2024_439_MOESM2_ESM.xlsx-Supplementary_Data_File_S8-Unnamed_416
Genes (30): ACOT7, ACP3, ACTR10, ADGRB1, ARL6IP6, BRCA1, BRS3, CA2, CLIP2, CRMP1, ECI1, EDIL3, GALNT17, GJB6, H2BC12, HSD17B1, KMT5A, NDUFS7, PTPRN2, RHOV, RMP64, RTL10, SDCBP2, SEC31B, SPATC1L, SUMO1, TFPT, UGT8, VSTM2B, WDR37

Column: 41537_2024_439_MOESM2_ESM.xlsx-Supplementary_Data_File_S8-Unnamed_417
Genes (27): AK5, ARMCX1, CABYR, CNTNAP4, DDAH1, GRSF1, INAFM1, INSYN1, MED15, MINDY1, NAP1L5, NCOA3, NDN, PLD1, PLGRKT, PPT2, RING1, RYK, SLC4A1AP, SPIRE2, SRRM4, STX1B, SYBU, TK1, TLCD5, WFS1, ZNF667

Column: 41537_2024_439_MOESM2_ESM.xlsx-Supplementary_Data_File_S8-Unnamed_418
Genes (31): BCAT1, BIRC5, BRD4, CPM, DUSP26, EFEMP1, EPHB3, FAM171A1, FBXL6, G3BP1, HACD3, JPH3, LPL, MCRIP1, MRPL1, MTUS1, NDUFAF4, NRIP1, PPT2, PRKACB, PTPRN2, REEP6, SELENOP, SIX3, STUM, TNS2, TRAPPC12, UNC5A, USP49, ZBED8, ZNF117

Column: 41537_2024_439_MOESM2_ESM.xlsx-Supplementary_Data_File_S8-Unnamed_419
Genes (27): AKT1, ARHGEF4, BMP7, CRABP1, ESS2, FSTL5, GPR88, KIF3C, KNSTRN, MAGI3, MDFI, MEAK7, MITF, MRPL11, NDFIP1, NEDD1, PLAAT4, PNMA3, RAPGEFL1, RASGRP3, RNASEH2A, SMARCD3, SPRY4, TESC, TGIF1, TMEM132A, TMEM178A

Column: 41537_2024_439_MOESM2_ESM.xlsx-Supplementary_Data_File_S8-Unnamed_420
Genes (27): ALCAM, AMOTL1, APOM, CEP128, DHCR24, ETNK2, FBXO7, GRK2, LGI3, LIMS2, MRPL24, MT1M, NAPRT, NCOA1, NPM2, PCDHGC3, PPP3CB, RAD51AP1, RIDA, RPS4Y1, SCG3, SGK3, SYT5, TCF12, TDRP, TM6SF1, UBE2QL1

Column: 41537_2024_439_MOESM2_ESM.xlsx-Supplementary_Data_File_S8-Unnamed_421
Genes (31): ANGPTL4, AP3B2, BACH1, CA2, CD200, COL11A1, DEPTOR, DTNA, ECSCR, EEIG1, EP300, ERBB3, ESS2, GNG12, IL17D, KCNF1, LHX2, MAP7, MRPL3, PDE9A, PHOX2B, PTX3, RNF157, RPP25, RTL8B, SORBS2, SPOCK3, STUB1, TSPAN6, WASHC5, YWHAB

Column: 41537_2024_439_MOESM2_ESM.xlsx-Supplementary_Data_File_S8-Unnamed_422
Genes (33): AGPAT1, AMIGO3, ATOSB, CDK1, CDKN1C, EGFR, FAM219B, FSD1, FUT2, GLUD2, GPR27, KIF2C, MAGEH1, MAPK9, MMP28, MRPS18A, NCBP3, NELL2, NSG1, PARVA, PCNX4, PEX1, PIP4K2A, PLXNB1, PPT2, RNF208, RP2, RTN4, SELENOK, SFRP1, SNX10, TMCC2, ZSWIM9

Column: 41537_2024_439_MOESM2_ESM.xlsx-Supplementary_Data_File_S8-Unnamed_423
Genes (28): CABYR, CALB1, CNRIP1, CNTFR, DYNC1I1, FERMT2, HDGFL3, ICE1, INKA2, KIF3C, MRPS2, NSUN5, PCNX3, PDE1B, PEX6, PPT2, PTPA, QDPR, RARRES2, RNF144A, SEC14L5, SEH1L, SFRP2, TSC22D3, TTYH2, UGDH, UNC13A, WNT4

Column: 41537_2024_439_MOESM2_ESM.xlsx-Supplementary_Data_File_S8-Unnamed_424
Genes (29): ADORA1, AGPAT1, ANKRD13B, ARHGEF4, BICRAL, C11orf96, CELF3, COL16A1, CRAMP1, FSD1, FUT1, HEPHL1, HK2, HSPA1B, IGF2BP3, MRRF, NUPR1, P3H3, PEX26, RDH11, SAR1B, SDCBP2, SH3GL2, SHC2, SMAD3, TOMM20, WNT5B, ZFP28, ZNF248

Column: 41537_2024_439_MOESM2_ESM.xlsx-Supplementary_Data_File_S8-Unnamed_425
Genes (28): ACTL6B, ADCY6, ANLN, ATF3, BORCS8, CAMK2B, COPS8, DSG4, EGFR, ENKD1, EPB41L4B, EPN3, GRK2, LMO7, MTERF3, MYDGF, NCAN, NREP, PAQR8, RAB23, SEMA3G, SNX25, SPICE1, TIMP4, TMEM94, TPM3, TRMT9B, UBE2E1

Column: 41537_2024_439_MOESM2_ESM.xlsx-Supplementary_Data_File_S8-Unnamed_426
Genes (24): ALCAM, AMIGO3, ANK1, CASKIN1, CNOT7, CSDC2, FRAS1, HIF1A, KLHL2, KLK6, MAGEH1, MFF, MTERF4, NAPEPLD, NCAN, PRR18, RNF5, SELENOM, SEMA3F, SMAD9, SNX1, TEF, THNSL1, VSNL1

Column: 41537_2024_439_MOESM2_ESM.xlsx-Supplementary_Data_File_S8-Unnamed_427
Genes (34): ADAM17, BEST1, CCDC181, CELF3, COL5A2, DDX21, DPYSL3, FNDC5, GABRD, GPATCH11, GRPEL1, IGFBP3, INKA2, INSYN1, KRT17, MGAT3, MIEF2, PLPP5, PPP2R2C, PPP2R3A, PUSL1, S100A16, SH3BGR, SMIM19, SPOCK1, SYDE1, TAMM41, TCEAL6, TF, TRIM2, UBE2D1, UBE2QL1, UQCC3, WNK1

Column: 41537_2024_439_MOESM2_ESM.xlsx-Supplementary_Data_File_S8-Unnamed_428
Genes (28): AK5, ANTXR1, AP1G2, APOC2, ATF4, BCAS2, BCL11A, CEP170B, DUSP26, GEMIN8, HEATR6, ID3, IGIP, KCNJ10, NAPG, NICOL1, PDE5A, PKN2, PMCH, PNMA8A, PPP1R3C, PSTPIP1, PTBP3, SLC9A6, SP8, TSPAN18, ZBTB21, ZFHX4

Column: 41537_2024_439_MOESM2_ESM.xlsx-Supplementary_Data_File_S8-Unnamed_429
Genes (31): ADCY6, BLOC1S2, C11orf96, C17orf100, COPS5, EFNA5, EI24, EYA2, GOLGA7B, HDGFL3, INA, KCNJ3, LRCH2, MCUR1, MDM2, MYH14, NCAM1, PARVA, PHYHIPL, PML, PRORP, PTPRZ1, RHOV, RPL27A, SDCBP2, SERP2, SLC25A27, SNAI1, SORBS2, TIMP3, TMEM94

Column: 41537_2024_439_MOESM2_ESM.xlsx-Supplementary_Data_File_S8-Unnamed_430
Genes (25): ABHD8, ADGRV1, ADRB2, ATP5ME, CALB2, COP1, CPNE5, HHATL, HILPDA, HNRNPDL, LRIG1, MRPS10, NAPRT, PPP1R16B, RO60, SEMA5A, SLC6A8, SLC9A6, SMOC1, SNX10, SOWAHA, STAT3, SYNDIG1, TM6SF1, TYRO3

Column: 41537_2024_439_MOESM2_ESM.xlsx-Supplementary_Data_File_S8-Unnamed_431
Genes (30): ALDH4A1, ARHGAP23, CASP1, CDK5R1, CRMP1, CYP4X1, DESI2, DROSHA, EFNA2, EVA1B, FRMD3, GABRB2, GLCCI1, GLMN, HRH3, KANSL1L, KCNH2, LMO3, NDUFS7, PHOSPHO1, PPT2, RGCC, SCRG1, SOCS4, SPTBN2, STX1B, TRIM37, TSPAN11, USP7, ZNF462

Column: 41537_2024_439_MOESM2_ESM.xlsx-Supplementary_Data_File_S8-Unnamed_432
Genes (28): BICRA, CAMK4, CDH13, CHI3L1, COL9A2, EPSTI1, FBXL2, GJB6, GJC1, HDAC3, JADE2, MTERF2, MTERF3, NECAP1, NEK1, NLGN2, NQO1, PHGDH, PPP1R16B, PROSER2, PSMD12, PSMG4, RPL6, RPS24, RPS6KA6, SAMD11, SOX10, UNC13A

Column: 41537_2024_439_MOESM2_ESM.xlsx-Supplementary_Data_File_S8-Unnamed_433
Genes (26): ABAT, ADGRB2, AKR1C1, ALCAM, ANGPTL4, CD1E, CERS1, COL5A3, DNAAF3, EIF1AX, H3-7, IGSF21, JADE1, NAXE, NCDN, NMI, NRIP3, OLFML3, P3H4, SHC2, SMARCC2, SRRM4, TCEAL9, TUNAR, UBE2I, ZNF518A

Column: 41537_2024_439_MOESM2_ESM.xlsx-Supplementary_Data_File_S8-Unnamed_434
Genes (28): ABHD16A, AJM1, ARHGEF39, AUNIP, BAG3, CNTN2, DCPH1, GALNT17, HAL, HMGCS2, KCNF1, KCNJ9, LMTK1, MPST, NR1H4, OMG, PALD1, RAB6B, RBP4, RCHY1, RIPOR2, RPL18A, SFXN5, TAC3, TMEM160, TMEM268, ZBTB1, ZNF709

Column: 41537_2024_439_MOESM2_ESM.xlsx-Supplementary_Data_File_S8-Unnamed_435
Genes (29): ADAP1, ARL6IP1, ATG101, ATP12A, ATP1B2, BKGD, CHST1, DDR1, ECHDC3, EFNA2, EHMT2, ERRFI1, FHL2, GJB6, GNAZ, ITGB5, KIF27, NEURL1, NMNAT2, OARD1, PCP2, PRRT1, SH3GL1, SPOCK3, STAG3, UBALD1, UNC5B, WASF1, ZFP28

Column: 41537_2024_439_MOESM2_ESM.xlsx-Supplementary_Data_File_S8-Unnamed_436
Genes (27): ADRA2C, CACNG3, CACNG7, CELF3, CHGA, CLOCK, DBF4, DLX5, DOC2A, FAM219B, LARP7, OGN, OPA1, PCNX3, PDGFC, PHKG1, PKIA, POU5F1, PYGM, QRICH2, RAB18, RBBP6, SMARCD3, SNAP91, TMEM47, VWF, WASF1

Column: 41537_2024_439_MOESM2_ESM.xlsx-Supplementary_Data_File_S8-Unnamed_437
Genes (32): ADGRF5, BARHL2, BMAL2, BORCS7, C1QTNF4, CAND2, CD44, CHST1, CMSS1, COBL, CRYZ, CSPG5, DXO, FKBP10, GAS7, GCA, JPH1, KDM5D, LIMA1, MAPK11, PDCD4, PDE2A, PHGDH, PLGRKT, SH3GL2, SLC5A2, SMAD5, SPSB2, TSPOAP1, VAPA, WASHC3, ZPBP2

Column: 41537_2024_439_MOESM2_ESM.xlsx-Supplementary_Data_File_S8-Unnamed_438
Genes (26): ABAT, CASKIN1, CD2AP, CDK5R1, CELF4, CENPA, CENPM, DUSP8, ENTREP1, GAD1, GAMT, GJC1, KCMF1, KCTD4, MAPK14, MIA3, MID1, NHERF2, NLGN2, PDF, PPFIA3, PPP2R3A, PTPRZ1, SCN3B, SKI, ZNF704

Column: 41537_2024_439_MOESM2_ESM.xlsx-Supplementary_Data_File_S8-Unnamed_439
Genes (32): BORCS8, BPY2, CAPN3, CCDC3, CRTAC1, DNAJA2, FAHD2A, FANCA, FBXO32, FGF1, HECW2, JUNB, KLHL2, MTERF3, NECTIN3, NKX6-2, NLGN2, NOG, PGGT1B, PMEPA1, PRKCZ, RMDN3, S100A16, SHANK3, SLC13A5, SLC6A8, SOWAHC, SPTBN4, TAFA5, TRAF3IP2, TRIM52, VWA5B2

Column: 41537_2024_439_MOESM2_ESM.xlsx-Supplementary_Data_File_S8-Unnamed_440
Genes (29): ASIC3, B3GAT1, C10orf95, C14orf132, CAMKMT, COPS4, CORO6, CPQ, CSDC2, DZIP1, FABP7, JUND, KCNJ10, MYH14, NAP1L3, NRXN2, PBX2, PDGFB, PI4K2B, PPT2, PSMB1, PSMB10, RAP1GAP, RIDA, SMARCD3, TCTN1, TOMM70, TRIM44, ZZZ3

Column: 41537_2024_439_MOESM2_ESM.xlsx-Supplementary_Data_File_S8-Unnamed_441
Genes (24): AHCYL1, ATCAY, BMERB1, CAVIN2, CEBPB, COL11A1, ERMN, FAT1, HEPACAM, ITGA3, ITLN2, NRCAM, NRSN2, PAWR, PLPP3, PXYLP1, RBFOX1, RTL10, RTN4R, SLC25A4, SYNPO, TERF2, TMEM59L, YPEL5
